Paper: PMC10826312
Source: Rummagene, which extracts columns of genes from supplementary tables. Genes are given as human symbols even where the study used another organism, and not in the table's order.

Column: mmc3.xlsx-up_degs-gene
Genes (404): ABCC1 ADM2 ADRA2C AFP AGR2 AKR1B10 ALDOA ANKRD52 ANLN ANXA13 ANXA2 AP1M2 ARHGEF2 ARID3A ARL2 ARL4C ARNT2 ASF1B ASNS ASPM ATP13A2 ATP1B3 AURKB B3GNT3 BAIAP2L2 BAK1 BAMBI BCL9 BEX2 BEX3 BICC1 BIRC5 BLMH BLVRA BMF BUB1 BUB1B C12orf75 CA9 CAPG CBX6 CCL20 CCNA2 CCNB1 CCNB2 CCNE1 CCNF CD24 CD7 CDC20 CDC25A CDC25B CDC25C CDC45 CDC6 CDCA3 CDCA4 CDCA5 CDCA7 CDCA7L CDCA8 CDK1 CDKN3 CDT1 CENPA CENPF CENPH CENPM CENPW CEP131 CEP55 CHAF1B CHEK1 CKAP4 CKS2 CLDN4 CLGN CLIC1 CLIP2 CLSTN1 COL9A2 CST1 CTHRC1 CTNND2 CTSC CTSV CXCL1 CYBA DBN1 DDR1 DEPDC1B DKK1 DLGAP5 DMKN DSG2 DTL DTYMK DUSP9 E2F1 ECT2 EFNA3 EFNA4 EGLN3 EHMT2 ELOVL7 ENO2 ENTREP3 EPCAM EPS8L3 ETV4 EXO1 EZH2 FAM241B FAM3B FANCI FBLN1 FDCSP FEN1 FGFR3 FHL3 FLNC FMNL2 FOXJ1 FOXM1 FOXQ1 FXYD2 FXYD3 G6PD GAL3ST1 GCNT3 GINS1 GNAZ GPC3 GPRIN1 GRAMD1A GTSE1 H2AC25 H2AX H2AZ1 HDAC11 HID1 HJURP HKDC1 HMGA1 HMMR HOMER3 HSPB8 IER3 IFI27L2 IGF2BP1 IGF2BP2 IGSF3 IKBKE IL4I1 IMPDH1 INAVA IQGAP3 ITGB4 ITM2C ITPKA ITPR3 JPT1 KCTD17 KIF11 KIF12 KIF18B KIF20A KIF23 KIF2C KIF4A KIFC1 KPNA2 KRT19 LAMC1 LAPTM4B LGALS3BP LHFPL2 LIMK1 LMNB1 LMNB2 LPAR2 LPCAT1 LRRC1 LYPD1 LYZ MACROH2A2 MAGED1 MAPK13 MARCKS MARCKSL1 MCM2 MCM3 MCM4 MCM5 MCM6 MCM7 MDK MELK MELTF MEP1A MEX3A MID1IP1 MISP MKI67 MMD MMP11 MMP12 MMP7 MMP9 MPZL1 MSC MYBL2 MYRF NAP1L1 NCAPD2 NCAPG NCAPH NCK2 NDC80 NDRG1 NDRG3 NEK2 NEURL3 NFE2L3 NHSL3 NICOL1 NMB NOP56 NPM3 NPTX2 NQO1 NRM NRSN2 NT5DC2 NTS NUDT1 NUF2 NUP210 NUSAP1 NXPH4 OIP5 OR2I1 ORC1 P3H4 PAFAH1B3 PAPLN PAQR4 PAQR5 PBK PCLAF PEG10 PFKP PGC PHF19 PHLDA2 PIMREG PITX1 PKIB PKM PKMYT1 PKN1 PLBD1 PLEKHB1 PLK1 PLP2 PLPP2 PLXNA1 PNMA1 PODXL2 POLD1 POU2AF3 PRAME PRC1 PRKCD PRMT2IP PRR11 PRR7 PSPH PSRC1 PTGES PTP4A3 PTTG1 PYCARD PYCR1 PYGO2 QSOX1 RAB34 RAB3IL1 RACGAP1 RAD51 RAD54L RAP1GAP RCC2 RECQL4 RELN RENBP RFC4 RGS2 RHNO1 RMI2 RNASEH2A ROBO1 RPL39L RRM2 S100A11 S100A14 S100A6 S100A9 S100P SALL2 SAPCD2 SCRN1 SEL1L3 SELENOM SFN SGCE SHCBP1 SKA1 SKA3 SLC16A3 SLC1A5 SLC29A4 SLC2A1 SLC38A1 SLC39A4 SLC41A1 SLC44A3 SLC52A2 SLC6A8 SLC75A1 SMOX SNCG SNRPB SOX12 SOX4 SOX9 SPATC1L SPATS2 SPC24 SPC25 SPHK1 SPINDOC SPINK1 SPINT1 SPINT2 SPP1 SPRING1 SRC STK39 STMN1 SULT1C2 SUSD4 TACC3 TCEAL9 TCF19 TCF3 TEAD2 TEDC2 TESC TK1 TKT TLCD1 TLCD3A TMC6 TMED3 TMEM132A TMEM51 TMEM54 TMSB10 TNFRSF21 TONSL TOP2A TPX2 TRAIP TREM2 TRIM28 TRIM47 TRIP13 TRNP1 TROAP TSPAN15 TTC39A TTK TTLL4 TTYH3 TUBA1C TYMS TYRO3 UAP1L1 UBD UBE2C UBE2S UBE2T UCK2 UHRF1 UPK3A USH1C VEGFB VIL1 WDR62 WNK2 ZBTB12 ZSWIM5 ZWINT

Column: mmc3.xlsx-dn_degs-gene
Genes (229): A1BG AADAC AASS ABAT ABCA6 ABCB11 ABCB4 ABCG8 ACADL ACOT12 ACSL1 ACSM2A ACSM2B ACSM5 ADH1A ADH1B ADH1C ADH4 AFM AGXT AGXT2 AHSG AKR1D1 AKR7A3 ALDH1L1 ALDH6A1 ALDH8A1 ALDOB AMDHD1 ANG ANGPTL3 ANO1 ANXA10 APOA1 APOA5 APOC3 APOF AQP9 AR ARG1 ASPDH ASPG AVPR1A AZGP1 BAAT BBOX1 BHMT C4BPA C6 C7 C8A C8B C9 CCL16 CDO1 CES1 CES2 CFHR3 CFHR4 CFHR5 CLEC3B CPB2 CPN2 CPS1 CTH CYP1A2 CYP2A6 CYP2A7 CYP2B6 CYP2C18 CYP2C8 CYP2C9 CYP2D6 CYP3A4 CYP4A11 CYP4A22 CYP4F2 CYP4F3 CYP7A1 CYP8B1 DAO DCXR DMGDH DNASE1L3 DPYS EHHADH ELFN1 ETNK2 ETNPPL F11 F12 F13B F9 FABP1 FABP4 FBP1 FETUB FGA FGB FGG FMO3 FNDC5 FTCD FXYD1 G6PC1 GBA3 GBP7 GCGR GHR GLS2 GLYAT GLYATL1 GNMT GPD1 GPLD1 GPT GPT2 GREM2 GSTA1 GSTA2 GSTM1 GYS2 HAO1 HAO2 HGFAC HJV HMGCS2 HP HPD HPR HPX HRG HSD11B1 HSD17B13 HSD17B6 IGSF23 INHBC INSIG1 ITIH1 ITIH3 KLKB1 KMO KNG1 LCAT LDHD LECT2 LPA LRCOL1 MASP2 MAT1A MBL2 MFSD2A MOGAT2 MT1E MT1X NAT2 NR1I2 NR1I3 OGDHL ORM1 OTC PAH PCK1 PCK2 PDK4 PFKFB1 PGLYRP2 PIPOX PLA2G2A PLG PLGLB2 PON1 PON3 PPARGC1A PRAP1 PRG4 PROZ RBP4 RBP5 RDH16 RGN RIDA RTP3 SAA1 SAA2 SAA2-SAA4 SAA4 SARDH SDS SEC14L2 SERPINA11 SERPINC1 SLC10A1 SLC13A5 SLC1A2 SLC22A1 SLC22A7 SLC25A15 SLC25A47 SLC27A2 SLC27A5 SLC28A1 SLC2A2 SLC38A3 SLC38A4 SLC46A3 SLC51A SLC6A12 SLCO1B1 SPP2 SULT2A1 TAT TDO2 TFR2 THRSP TM6SF2 TMEM82 TTC36 TTPA TTR UGT1A4 UGT2B10 UGT2B15 UGT2B7 UPB1 UPP2 UROC1 XDH ZG16

Column: mmc4.xlsx-up_degs-gene
Genes (90): ACSL4 AFP ANXA2 AP1M2 ATP1B3 AURKB BIRC5 BLVRA CAPG CCL20 CCNB1 CD24 CDC20 CDCA3 CDCA5 CDK1 CENPM CENPW CTHRC1 DBN1 DUSP9 EPCAM EPS8L3 ETV4 FABP5 FAM3B FKBP10 FXYD2 G6PD GPC3 HMGA1 KIF2C LAPTM4B LCN2 LYZ MARCKSL1 MCM2 MCM4 MDK MMP11 MMP7 MMP9 MYBL2 NQO1 NT5DC2 NUF2 PAFAH1B3 PCLAF PKM PLBD1 PLK1 PLP2 PLPP2 POSTN PTP4A3 PTTG1 PYCR1 RAB34 RAP1GAP ROBO1 S100A11 S100A14 S100A6 S100A9 S100P SCD SELENOM SFN SLC1A5 SLC38A1 SOX4 SPHK1 SPINT1 SPP1 SQLE SRC SULT1C2 TEAD2 TKT TMED3 TMSB10 TOP2A TRIM47 TRNP1 TROAP TTC39A UBD UBE2C UBE2T UCHL1

Column: mmc4.xlsx-dn_degs-gene
Genes (192): A1BG AASS ABAT ABCA8 ABCB11 ABCB4 ACMSD ACSM2A ACSM2B ADH1A ADH1B ADH1C ADH4 ADRA1A AFM AGXT AKR1D1 AKR7A3 AKR7L ALB ALDH1L1 ALDH6A1 ALDH8A1 ALDOB AMDHD1 ANG ANGPTL4 ANO1 ANXA10 AOX1 APOA1 APOA5 APOC3 APOC4 APOF AQP9 ARG1 ASPDH AZGP1 BAAT BCO2 BHMT C4BPA C6 C8A C8B C9 CCL16 CDO1 CES2 CES3 CFB CFHR1 CFHR2 CFHR3 CFHR4 CFHR5 CPB2 CPS1 CRYAA CTH CYP1A2 CYP2A6 CYP2A7 CYP2B6 CYP2C8 CYP2C9 CYP2D6 CYP2D7 CYP2E1 CYP3A4 CYP3A43 CYP3A5 CYP4A11 CYP4A22 CYP4F2 CYP4F3 CYP8B1 DAO DCXR DHRS2 DMGDH DNASE1L3 EHHADH ELFN1 ETNK2 ETNPPL F11 F12 F13B F9 FABP1 FAXDC2 FBP1 FETUB FMO3 FNDC5 FTCD FXYD1 G6PC1 GBA3 GCGR GLS2 GLYAT GLYATL1 GNMT GPD1 GPLD1 GPT GSTA1 GSTA2 GYS2 HAO1 HAO2 HGD HGFAC HJV HMGCS2 HP HPD HPR HPX HRG HSD11B1 HSD17B13 HSD17B6 IGFBP1 IGSF23 ITIH1 ITIH3 ITIH4 KLKB1 KNG1 LECT2 MFSD2A MOGAT2 MT1G MT1X MTHFD1 NR1I2 OGDHL OTC PAGE4 PCK1 PCK2 PFKFB1 PGLYRP2 PLG PLGLB2 PON1 PON3 PPARGC1A PRODH2 PROZ RBP4 RDH16 RTP3 SAA4 SDS SEC14L2 SERPINA11 SERPINA4 SERPINA7 SERPINC1 SLC10A1 SLC13A5 SLC17A4 SLC1A1 SLC22A1 SLC22A7 SLC25A47 SLC27A2 SLC27A5 SLC28A1 SLC38A3 SLC38A4 SLC46A3 SLC51A SLCO1B1 SPP2 SULT2A1 TAT THRSP TMEM82 TTC36 TTR UGT2B10 UGT2B15 UGT2B7 UROC1 XDH ZG16
